Paper: PMC9719890
Gene lists read by software from the paper's tables and supplementary files (Rummagene). Names were converted to human gene symbols, whatever the organism studied; row order is not kept.

Column: 449_2022_Article_2801.nxml--Symbol; 449_2022_Article_2801.pdf-3-Symbol
Caption: the downstream signaling of NaBu treatment, we utilized transcriptomics and conducted differential expression analysis. **2**  Top 20 significantly down-regulated genes of FCHO/IL-24 cells treated by NaBuZFP36L1COL3A1TGIF1RCBTB2CHD3DUSP4NSD1ARHGEF6MARK1LOC100771923LOC100751393TSPOAP1DUSP1CDAATF5C3AR1ZNF469PRRX1DNAJC22PHF19
Genes (18): MARK1, ZNF469, ZFP36L1, TGIF1, PHF19, CDA, NSD1, ATF5, CHD3, PRRX1, ARHGEF6, DUSP1, DNAJC22, DUSP4, TSPOAP1, C3AR1, COL3A1, RCBTB2

Column: 449_2022_Article_2801.pdf-2-Symbol
Genes (17): ACTA2, TGM2, MTSS1, NPPB, PLAT, SPN, FOS, WNT4, SBSN, S100A4, FN1, DKK3, ITGA7, TINAGL1, NCAM1, THBS2, P3H2
